Gene lists read by software from the paper's tables and supplementary files (Rummagene). Names were converted to human gene symbols, whatever the organism studied; row order is not kept.

Genes (1722): WDR81 HACD3 BCL9L FERMT2 SZT2 GFM1 CCDC12 COMP IL1RAP SURF6 PUM1 NOAZFP ADD3 SMC3 FBRS NR2C2 ASPH SNTA1 STK17B COX6B1 DUSP2 TNFRSF1A MYLK ARGLU1 RFTN2 PIK3R3 PEX26 RMND5A RTL8A FRY DYRK1A SIRPA PNRC1 PPP1R15A THBS1 SPEG ZBTB21 KAT6B TUBB2A RAVER2 CD99L2 SF3B3 QTRT2 MYH10 ZNF436 IDE SIN3A ZFAND2A CHD7 IWS1 CDKN2B CHMP4B PC AKAP13 KLF9 SPSB1 CCNG1 VPS13B IRS2 HBEGF RASGEF1B PCBP4 TXNL4B ZNF417 SETD1A SLC9A1 UBE2G1 GFOD1 OXT CANX PTPRF INO80C HNRNPH1 CCNL2 PRXL2A SBNO1 ANKZF1 KIF13A TBP PRKAR2B ELAPOR2 NINJ1 PKP1 HERC2 ARPC5L COG4 LRIG3 TBCD ZNF329 PLEKHJ1 AGO1 TNFAIP8 GM2A DAXX AHCY SPINDOC KDM3B ANGPTL8 LURAP1L GRK2 DHX29 IFNAR1 DTX3L TBC1D16 IRF2 PFKL ABCA7 PPP2CB KIF2A PRPS1 NOP53 LRP6 ME1 KAT2A BLOC1S2 TRIR ZFC3H1 RNF123 S100A16 PDCD4 ACO2 S1PR1 ESYT1 KLHDC3 ABCA1 EFNA1 ALDOA GCC1 SERPINB8 MGLL PSAP TMEM70 KARS1 NUP58 SOWAHC PHLDB2 ZNF786 VIRMA TRAPPC9 SLC25A6 PKP2 LFNG SH3BP2 ZNF440 RRP1B SMAP1 RAP1GDS1 PLEKHH3 SIX2 UBR3 GNAI1 BRIX1 CHST3 TMTC3 LPAR2 PTRH2 ZDHHC6 PHETA1 PIGM CREBL2 FAM8A1 LIME1 ZNF121 ATRX PRMT2IP CSNK1G1 BMF NQO1 LIMD1 RAB20 RRS1 FOXK1 PWP2 ALDH6A1 GLCCI1 FTSJ3 RIPK1 KCTD5 SMOX KTN1 TSC2 CHI3L1 NUMA1 ERMP1 KDM5A ARAP1 PRDM1 LETM2 JUND RGL1 NFKB2 NANP CSKMT PDGFA ZBED8L GTPBP1 UCK2 LRIF1 BACH1 KRT10 SERPINB9 JUN CCDC117 E2F6 ATOSB HSD3B7 TMSB4X PI4KB GPR157 VGF TTYH3 PBXIP1 EPHA2 GAB1 STS STX4 VAMP2 DHX8 PHLDA2 MICALL2 RNF41 ZNF35 SETD4 ERAP1 TXNDC17 NCS1 SIK1 ICOSLG GADD45G SLC12A2 GZF1 EWSR1 RNF20 CFL1 HEXIM1 ZFYVE1 DNAJC3 CCPG1 TUBB6 SGK1 SCAF4 NGF URB2 SNRPB DDX19B H6PD SMARCC1 DNAJB5 LRRC8A APOBEC3C UNC50 PPP1R3D PPAT OSMR DOCK11 RELT AHR DKC1 VAT1 GPN2 VASN BTD EIF5B CYBA ATAD3B BCL2L11 TRIP6 REV3L DLGAP5 HDLBP ZNF675 ESR2 OSGIN1 U2AF2 COL3A1 RBBP6 VPS51 PDRG1 ZNF516 ABCB9 KLF16 INPP5B ACO1 RASGRP2 RNF152 SF1 PNKD EBF1 RETREG3 IMP3 PASK CBL CILK1 RBM14 DOHH CCDC80 NPAT ACACA NFIX CHD2 SIRT7 LRP8 HSD17B4 BDKRB2 MXD4 COL4A2 COL15A1 SAV1 ZBED5 JADE1 FAM110B CPM DDX49 ID3 ZBTB40 TWIST1 PEG10 ZNF275 MOB3A CCNI FHL2 TRARG1 MED17 ACSF2 APOL6 ASB6 GNPAT AXIN1 ALDH1L2 ADAMTS4 ARF4 TBL1XR1 TP53RK CGNL1 RUSC1 UBAP1 JMY PINK1 OPTN PRPF38B PJA2 TBC1D1 BPHL SMNDC1 SNRPA1 SLC25A34 PRRC2A SEC24A SGPL1 PTEN ATRN FXR1 GLG1 GTPBP4 PDGFC SERTAD1 POLR1C ZBTB11 TRAF4 STX11 CCR1 CRKL RASSF1 TMEM192 SRP72 MIA3 DCAF5 NUCB1 RAB40C FECH CCND2 DNAJC13 ZNF703 KRT75 TRIM62 SCEL AOX1 ZBTB9 STAG2 GCFC2 RHOB SEMA4C BTBD1 CUTA SPON2 ZNF317 SIL1 TGFB1 PTCH1 BROX VKORC1L1 SH3BP1 PMEPA1 FASN UTP15 CEP85 LPCAT1 ID2 BCL2L2 CDH6 CDR2 HYCC2 FOSL1 ZYG11B MYCBP2 ADNP LRCH4 BMP4 ABHD10 KLF6 LGR4 DYRK3 MAVS EIF4A3 ANKRD52 NOMO1 TSEN34 ENO2 ITPRID2 KCND3 ATOSA PHF21A NUMBL SERINC3 SEC62 BANF1 SRRT ZNF576 DNAJB14 IMPACT MTHFD1 IRF2BP2 MED26 PPM1L ZNF844 CEBPB C9orf40 ZNF513 ZDHHC3 FADS1 TRIM27 ZNF746 CRIPT MARF1 DDA1 TIMP1 SRSF7 DPM3 S100A4 CFLAR PCNX1 UBC RASSF5 SPG11 LAMTOR4 VARS1 RAB3GAP1 COL12A1 EMP3 HLX IGF2R EHD1 TAF5L FBRSL1 CSDE1 MSX1 MAP2K3 RRP9 CLDN15 RASD1 MLST8 TGFBR3 RNF150 LDHA NRDC NEK9 PPM1A SF3B2 KDM3A RBM22 AKAP1 SNRPF BBC3 DDR2 KLHL8 ZYX ADAMTS12 DOCK9 EMC1 GABPB1 DEPTOR ANKRD33B XBP1 ZMYM5 TRAPPC14 OGG1 NIPAL3 SPEN SLC35D1 DLG4 TRAP1 PCYOX1 ADAMTS1 NFKBIA FAM117B DNTTIP2 TRAPPC4 ZSCAN22 PPP1R14C HADHA PBX1 CHD3 PIKFYVE DNAL4 GBF1 IFIT3 ZNF217 GPC4 C4A SRM ZNF189 CALD1 MARCKSL1 SPECC1 USP34 HMCES MTCL2 MIER3 UTRN MGA PTPN11 LGALS3 MARK2 ZMYND8 BTBD8 MAX ARID1B ABCA3 LRPPRC LOXL4 PCDH18 CREBRF POLR2L NR2F2 SLC35C1 TOP2B SLBP LYAR PTGFRN THAP12 TFPI2 DNAJC1 AVEN PPIF WDR48 P4HB POP1 TYRO3 MEF2C IRF1 TNFRSF10B GLIS2 PDE12 LIMK1 HDHD3 EFHD2 LRRC58 ZNF408 PRUNE2 GMEB2 PTPRS GAB2 HBP1 COL5A1 TUBA1C BCL2L12 SNAI2 FBXL3 KBTBD8 MLEC SLC7A5 FBXO45 MAP4 KIAA0232 KDM6B CEBPG HSPH1 CPNE8 FAM53C RSBN1 GADD45A POLR2H VPS13C ZCCHC10 FZD7 TGDS ZBTB5 RBMS2 ACKR3 BAG4 RAD52 MAK16 CPSF7 NUFIP2 ARHGEF16 FAM120B NUDT4 ZNF197 FZD4 VAPA TSC22D4 TFAP4 ACACB KIAA0408 CASK SAMHD1 TRIOBP SRSF2 IFFO2 CRTAP VPS72 TENT5A SIN3B ZKSCAN1 RELA LRIG1 SERTAD3 CCNG2 IFT70A FADS3 PLAGL2 VTI1B HERC1 DDX17 CLIC1 ARHGEF26 NOP16 PRR13 FHL3 PCF11 MEX3C USP36 SCD PDE4D DUSP8 MTHFR ASS1 TGFB2 PSMG3 PELO FAM13B RARA CUTC UGCG TNFRSF12A STOML1 RBM28 CLEC11A FOXP1 TMEM140 PPARGC1B MSL1 TDG PIK3R1 LRP4 DOK3 LIMS1 AVP KAT7 BCL6 COX14 PURB TRAF2 AGPS DCTN1 H3-3B AGL ANO6 GATAD2A MED6 MAFF HOXA5 TOB1 ZFYVE27 CST3 TMUB2 SRF PGM1 APEH CRIM1 NPDC1 RETSAT HEATR5B ECPAS ANXA6 BOD1L1 PXDN RALBP1 INSR BCOR SRSF3 SLC38A2 PLCXD1 CEP57 PPRC1 UBTF FLOT2 SRSF5 DUSP5 SYNPO2 VPS16 PIGS ANGPT1 ACTB DUSP10 CHP1 CD58 ZBTB16 ABCD3 EZH1 PDZRN3 ING5 ALDH1B1 G0S2 IL1B RNF114 ATG12 MYH9 DSP DUSP1 HSPB1 CDH2 HSPB8 UTP11 CENPF ZNF608 ACTN4 RPP25 WHRN LCMT2 SMAD2 AMFR SEPHS2 BAG5 SEPTIN11 IVD SLC9A6 CPNE3 ZNF510 AKR1B1 SIK2 GID4 ATG4B NSD3 SLC25A28 TRIM11 TIMM10B RBM19 MID1IP1 BTG1 GAL MAPK10 HIVEP2 BLTP2 HSPG2 PAK1IP1 VCPIP1 AP2A1 TIMM8A ATP6V1F FRMD8 MYC RETREG2 PRPF3 RABGAP1 NXT1 STARD13 DIRAS3 NECTIN2 SPTBN2 OPA1 CCDC137 HCCS SCN1B CAPN5 ZBTB7A PLAG1 TRIM24 MVD BAHD1 OCEL1 KLHL28 RNF4 APBB3 ABRACL NOP2 DEPP1 EFNB1 COL11A1 AR NOLC1 PRCC ACLY SPRY1 SEL1L EID2 ABCC6 MKRN1 SIGIRR TOR3A SLC2A1 ILF2 CENPT PLA2G12A SYNRG MYH14 PGD GDF15 RIN2 C14orf119 AKAP8 ATP9B ARL4D LARP4 L3HYPDH NR3C1 DGCR6L MT2A IP6K3 TBC1D9B PDE1B ADPRS MME RND3 GATA2 PTP4A1 SPDL1 UTP3 ZBTB1 AP2B1 AKAP9 TENM3 WSB1 PLOD1 TSPAN14 FAM222B U2AF1 PTGR3 MAT2B PFN1 HIVEP3 YTHDF1 MAT2A UBR2 MRNIP CHD1 S100A11 SFPQ BCL2L1 CARD19 ILRUN PSMC1 GSK3A DUSP4 ROBO1 BBS12 MPZL1 FKBP5 LONP2 REV1 PHF3 MIGA1 ATE1 ERN1 NRCAM CNOT6L ITGA6 MAN2B1 PISD TRIM38 MANBAL NMT1 PPP4R3A TRPS1 RREB1 KCTD11 SKIC2 PAX5 SLC39A6 TCF7L1 TMEM39A KPNA2 SACK1G AGPAT3 YRDC GNG5 IDH2 EIF1 SIAE ARID5B GNL1 LAMA2 AJUBA SNRPB2 WBP1L SSR1 B3GNT2 ARL8A TCAF1 BZW1 GPR107 TRIM35 DMBX1 KPNA5 INTS1 GNS DAAM1 CLMN CLTCL1 LTO1 DIDO1 MEGF8 NBAS PRR15 HSPA2 RHEB CLMP NFKBIL1 SETD7 ANGPTL4 TOMM40 IARS2 CFH EIF3L GLUL TFDP2 XRN1 SMAD7 IER3 MRPL44 HOXC6 PSD3 ZNF316 ZFP36L1 INVS GAS1 DDB1 MAPK1IP1L EIF3A CACNA2D1 PPARD EIF4B MAP7D3 NDEL1 MTIF2 RHBDL1 HMGB2 PTBP1 PIM3 HIPK1 DAZAP2 PHF23 ARL4A PEDS1 HNRNPAB CCDC69 TMBIM6 RIN1 BLTP1 FAM217B HSDL2 CD2BP2 SLC61A1 IER2 JMJD1C ATG14 STAT3 DHX15 PTPRK ZMAT3 NR1D1 RTL8C FOXN3 BTN2A1 PRKCD GOLGB1 LYPD1 BHLHE41 TUBB4B SLC25A32 UNG PLK3 AZGP1 PRKCSH RAP2B HSP90AA1 COL5A3 MRTO4 ACSL4 TTC7B FAXDC2 GOSR1 NDUFS1 TSHZ1 IL15RA SELENOS EIF2AK4 MPZ GTF2E1 WDR31 RBM12 EIF1AD KCTD13 ZNF274 ATF7 FOXO3 PDIA6 ALDH1L1 CLCN3 SNAI1 LUZP1 LRRK2 PABPC1 PXDC1 TMEM260 ZC3H4 SDC4 MLPH WDR45B ITIH5 ITPR1 VPS37B MEX3A FASTKD5 PLCG1 QKI NXF1 MBD1 GATD1 ZFAND5 JMJD6 RBM8A ZFYVE9 SCAMP1 RAB27A APP TAOK2 ANKRD28 LRRC4 MIDN SLFN5 ARHGAP23 NSL1 ZNF354A ELMO3 ATF7IP TASOR2 VASP DUSP7 TAF7 RB1CC1 DYNLL2 CNKSR3 PIGK HSD17B12 PIAS3 GRHL1 AP1B1 TPR DCP1A SORT1 GADD45B SERPINE1 ZFP90 FNIP1 PRKDC ACAA1 CDC42EP3 LCAT PCDHGA3 EPRS1 NBR1 TRIB1 CEP126 DDX56 PPP1R18 PABPN1 ISG20L2 LMNB2 POM121 CENPC CEBPD CXXC5 TSPO GEM AHDC1 ZKSCAN8 RAD21 PUM2 ZNF766 SIVA1 RNPS1 PSME3 AURKA MAPK13 ARL13B FOCAD TEP1 SHB PSMD1 MOB3C FKRP SMAD6 BCL3 ADAMTS5 RBM38 CDC42EP4 PTGFR CPLANE1 ACVR2B TXNDC16 MAN2B2 HES4 NR1D2 PRPF38A THOC6 CSF1 ETV6 NFE2L1 AMD1 CELF1 SMG5 OPLAH IRF8 COIL LARS1 RICTOR OS9 NGDN DDIT4L CDC42EP1 LNPEP SLC38A10 CUL7 LETM1 FCHO1 KLF5 TMEM245 RUSC2 DUSP6 SLU7 PLXNB1 TMEM9B MOCS1 LNX2 SERBP1 SH2B3 TSPYL2 ZC3H7A ZBTB49 PCGF1 MTARC1 ZBTB7B ACTG1 GAA KIF3B ANKRD27 CES2 BRICD5 MSH3 OAF B4GALT5 LAMTOR5 DDIT3 ERF CYTH1 ANK2 CDC25B PYGL INKA1 ZNF574 OLA1 MAGOH TMEM100 MYPOP ADAMTS15 SESTD1 BNIP3L SNRK TNFSF14 YTHDF2 BBS5 ZNF263 C19orf12 ARHGAP35 GPR3 MARCHF7 RNF25 MTMR10 USP4 HMGCR HES1 TMEM131 CNTRL EIF1B RBM39 CDS2 ITPR2 FAM219A CMTM3 CLPX GNB1L SLC30A1 SS18L1 PHKB AMER1 GCH1 ZFPM2 PNN ASCC2 NADK RHOG S100A6 MNS1 ACSL5 TBCC TTBK2 NOP10 STK40 DEGS1 PAFAH1B2 AOC3 PPP1R3C DAAM2 ZNF555 SAP30BP KLF3 TBC1D23 EXOC4 SPATA2 HS6ST1 ARHGEF2 C1QTNF1 COBLL1 SNN SNRNP200 CLK4 MIDEAS TMEM11 PHKA2 WAPL WEE1 TNFSF10 CBFB MICA UROS PPARGC1A UTP18 ARRDC3 PSPC1 LONRF3 METRNL OTUD1 CAPN1 RNF38 CITED2 RAPGEFL1 BRD2 UBXN7 CAVIN1 ZNF48 SUMF2 CSRNP1 RASGRF2 MBD4 TANC2 NOP56 TXNIP GALC PTPN1 PXMP4 DPYSL2 PHC2 OTUD3 HTT CTSL TRIM16 MYL12B FMNL1 PEX10 POM121C MTF1 SLC3A2 KLC2 PI4KA RRAD HNRNPDL TCERG1 ARMC8 SPTBN1 DCAF10 PLOD2 DDX21 SOX4 ZBTB25 AEN GPR37 DDX5 THBD PLTP FNBP4 MIS18BP1 USP32 EGFR PNP VCAN INPP5E MSC ACADSB KIAA0319L PDLIM4 XPO7 SESN3 SF3B4 URGCP ZNF561 AP3D1 YBX1 CACNB1 MOAP1 UBE4B PIP5K1A BTN3A3 NOG FAM20C POFUT1 LIPG RPS6KA4 SATB1 CAMKK1 ADAM17 PDLIM7 MED10 DDX1 ZNF202 ATG16L1 KLHL25 STIM1 BCAR1 TLE3 ZNF572 E2F4 PBDC1 TFRC SLC20A1 RYBP ALAS1 INSYN2A PIK3CA F8A1 ALG2 HECTD1 RPUSD2 METTL3 LRIG2 RHOC CMTM7 CERK HNRNPA0 AKAP17A OSBPL1A PDCD6 TRIB3 CBARP COL4A1 NAB2 POLD3 HNRNPF CLPTM1 LRRC8B FRAT1 CDKN1B PALMD SCARB2 ZNF211 LAMB2 ANKRD10 CSK FBN1 ARC MBNL2 CCL7 SBSN FGD4 LIN54 CSPP1 RASA3 CMBL COQ10B RGS2 USF3 LBR IFT172 ZDHHC7 METTL23 IRGQ RAB1A PTGER4 UBE2S FHOD1 CBX4 AFG1L BRD3 HOXB2 CARMIL1 ST3GAL1 IFT122 FOXP4 DHCR24 STK11 TRA2B ZNF610 AKNA ATP9A TXLNG ETS2 SLC25A22 CSNK1E OSBP BCL2A1 RCOR1 PTPRG SCAMP3 TXN MTMR4 DTX2 RBM24 PELI1 ZNF106 NCOA5 SFT2D1 PYGB ZNF397 NF1 CTDSP2 NR2C1 LSM7 B3GAT3 ZNF706 BLTP3A SIRT1 UBP1 RRBP1 FADS2 XRCC5 POLL NFKBIB ZBTB45 DIS3L TMX4 APOOL RIMKLB FSCN1 BTG2 PLAUR C3 TNFRSF1B ADRB1 ZNF697 GBP2 TMEM248 PARD3 ACIN1 PSMD2 C11orf68 TENT4A UGGT1 ZNF260 YWHAH SS18L2 CRNKL1 SERINC1 SESN2 FOXF1 SLC2A3 KLHL24 DDIT4 SOX9 RAB3GAP2 ALKBH5 UBXN11 SND1 DOT1L PLEKHO2 GATAD2B SENP5 TCOF1 UNC45A RAE1 BAIAP2 ANO10 TRMT10C IRX2 APLP2 SMTN ZNF146 MAGT1 HIF1AN LYPLA2 CKAP5 TSHZ3 USP25 BRD8 AP3S2 H3C4 ABT1 JAG2 TRIM23 MPHOSPH10 PDS5B TNIP1 POT1 LRBA KLF10 ZBTB10 AFG3L2 RPL28 MTURN NSUN2 JRK RPP14 MYO1C MAPK7 SLC16A3 EHMT2 GTF3A NNT LMBRD2 CDC42SE1 DCUN1D3 MTOR SNAPC4 ENTR1 DNAJC2 PTMS RYK ZBTB37 NBEAL1 DYNC2H1 FBXL12 LGALS3BP RCAN1 HNRNPC PTP4A3 CSNK1D SPRED2 CNNM3 NCAPD2 PYGM RFC1 DHX34 SH3KBP1 BAG3 ETV3 KDM5B SP1 EEF2 CRYAB GAN ZFP36L2 MAD2L1BP TRMT61A FBXO32 MYBPH COPA ATG13 ELOC KHDC4 GAPDH CD248 SEC24B SMARCA2 PLEKHG4 IPPK TCP11L2 H2AX SMIM12 UBL5 TTC3 NIP7 RRP8 SPTAN1 RNF217 C1orf174 VEGFA COX19 ZNF304 SEMA7A TOB2 JADE2 CIPC WDR5 SSH1 C11orf24 PLK2 ETAA1 EIF4EBP2 ARFGEF2 SRRM1 PNPLA5 BRPF1 AGBL5 NT5DC1 RBPMS KANSL1 SKI CNOT9 ACOX1 PPP2R5B PDPR ZFP14 ELP5 RGS3 ZBED1 LENG8 DDX20 C1orf52 SPCS1 PUS1 EIF2S3 LAMB1 GRWD1 MET GTF2A2 MTA2 SUDS3 ZC3H12A CCNK ATF4 TRANK1 BTBD3 PCCB DNAAF2 KRT16 MAP3K14 CLCN7 BHLHE40 MAFB GAMT PCMTD1 NIFK ZNF579 STX7 FHIP2A ATP5MC1 PAX8 CD9 FOSL2 BAX UAP1 DTX1 VPS39 ELN PPP1R8 NUAK2 UPP1 GCC2 MALT1 FBXL19 CLDND1 PWWP2A RGCC VPS13D LPL DDX54 RHBDF1 MTREX C6orf89 IFIT2 TSSC4 SH3BGRL3 IL4R SSH2 INKA2 NAT9 LRP11 NOL11 CASP7 LRP1 LIG4 RUNX1T1 MIEN1 ANKRD13D ZBTB44 CHSY1 PRRC2B SPRY4 TLN2 ANK3 SAMD9 TNFRSF21 ZNF503 IREB2 IGSF10 TKT EME2 ZNF668 BYSL GPD1L DUSP11 PPP1R3B CPD PFKFB4 CENPW SRSF6 CPEB4 TMEM60 NFKBIE SH2B1 PPP1R15B UFM1 ALDH3A2
Column: 13073_2022_1036_MOESM10_ESM.xlsx-Fat_INSU-Gene

Genes (318): PRKAR1A STK38L TNFAIP8 HSPH1 HES1 CHD1 PHF12 TFAP4 GNL3 IL1R1 DLC1 ATXN7 PTGS2 IFIT3 ZFP36L2 TLE3 AKAP5 HAS2 GLRX U2AF1 FHL2 RHOBTB2 MCM2 ABL1 ARL4A SOCS3 RBM3 HERPUD1 DUSP6 RRP1B SFPQ TFRC TGIF1 ADAMTS4 VEGFA TNFSF10 TOB1 TSC22D1 DUSP10 SLC7A5 SLC61A1 SOX9 QPCT ZNF281 RHEB MSX1 SYNM RUNX1T1 TGFBR3 CREB3L2 GTF2E1 CHMP1B HSPA5 KIF5B FAM217B DYRK2 PTGFR AKAP12 HES4 KLF11 ZBTB21 OXSR1 MAT2A BAZ2A TUBB2A NFIL3 SPRY1 CEBPD STX4 UCK2 FFAR3 GEM NUMA1 MCM7 DUSP4 TBKBP1 SGK1 ETV3 RESF1 FHL1 CNOT6L SELENOS IL1B PLAU FRAT1 BDNF SRSF5 TRIM24 DDX3X IL1RN PHLDB2 ADRB2 NR4A3 PRPH2 GDF15 SEMA4C AREG PPP1R3C DCAF13 TBC1D2B VAT1 KDM3A TP53INP1 SIAH1 NOP58 DCUN1D3 URB2 CDKN1B RXRA RIN2 ZNF354A GADD45A ELL2 CREM SRSF2 PNP SMOX SHISA2 MTMR9 SDC4 PCK1 LYAR KCTD20 BBC3 PDK4 CEMIP2 ARHGAP23 ATP13A3 AFAP1 KDM5B IGFBP1 FAXDC2 MAPK3 IFRD1 DUSP16 KBTBD8 CREB5 ID4 RCE1 UAP1 ZNF331 ZNF746 BTN2A1 TRAFD1 CEBPB RBKS NOG USPL1 CTH KRT86 WNT5A SYNJ2 ZBTB38 SIN3A SLC2A3 KRAS WWTR1 KANSL1 GAB1 NUP50 HMGN2 ANGPTL4 PEDS1 TUFT1 PDK2 SPTY2D1 MAFK DNAJB4 ZNG1A ITSN1 ZNF217 CASP9 RNF122 TNS2 YWHAH ID2 CUL4B LTF JUNB FOXF1 SLC20A1 MYC RNF152 ODC1 SIK1 TNS4 ZNF35 CFLAR CD55 P4HA1 KLF9 PLOD2 JUN TUBB6 NFE2L1 PURB PHF23 ARID5B B4GALT1 JUND KAZN KPNA2 LARP4 ZBTB25 EPHA2 AMOTL2 VPS39 YPEL2 SRSF3 CSRNP1 STK17B CHST3 ATP1B3 CHSY1 NUAK1 HAS1 FAM167A BTG2 RHOBTB1 FCER1G DDX21 CEBPG MAFB GPRC5A PTPN2 MPZL1 BAG2 TLNRD1 BABAM2 CDKN2AIP ZRANB1 RASAL3 NR6A1 CCL2 NR4A2 MEX3B NDEL1 DCAF5 RGS3 NAB2 DUSP5 UBASH3B KLF5 ZCCHC14 XBP1 RSPO3 PPP1R3D TPM4 SH3PXD2A DKC1 PDE4D ZNF703 FOSL2 UGCG RARA SNAI2 PTP4A2 RBBP8 IL11 CTDSP2 PTCH1 CBARP SNAI1 FOXE1 PIM1 DBP CDK17 TGFBR1 ALDH1A3 SOCS4 PPARGC1A ETV6 NFKBIZ SETD1B SLC3A2 USP36 TSHZ3 RMND5A SIAH2 SRSF6 ZNF792 BAMBI DUSP1 PDLIM4 DUSP8 GAS1 TMEM140 BCL2L11 ADAMTS1 SH2D4A CD274 PTP4A1 SMAD6 HIF1A CLPX FMNL1 BHLHE41 PHF10 NAMPT ARAP1 EBF3 NR4A1 HNRNPAB NPTX1 SPRY2 LATS2 ID3 AMIGO2 MTMR4 CDR2 RASD1 LIPG CSRP1 ZBED1 GABARAPL1 SIX2 GPR183 HSPA2
Column: 13073_2022_1036_MOESM10_ESM.xlsx-Fat_ISOP-Gene

Genes (107): ACKR3 FASN TRIB3 SLC7A5 BMF SIK1 XPOT NPTX1 CERT1 NNMT IRS1 DHCR24 ASNS HES1 ZKSCAN1 SETD1A MTMR10 DDIT3 SYNPO UNC5B ANK3 ATF4 LPCAT1 PLTP YWHAH CDR2 CLCN3 H3-3B PLPP3 NAT9 AMIGO2 AOX1 H4C8 PHF3 RXRA YARS1 DUSP4 JUND ARID3A ERN1 SERTAD1 POLD3 SETD1B RASSF1 GDF15 DAPK1 MAT2A COL8A1 TP53I11 ZFP36L1 TGIF1 SNAI2 RTL6 SRRM1 SETD2 ABCA1 DUSP8 SOX9 MCM2 HMGB2 SLC3A2 TUBB6 CTDSP2 TUBB4B TCOF1 HAS2 INSR CEBPG CHD4 BCL6 XBP1 CDKN2A BRPF1 ARRDC3 ACACA SLC20A1 ELOA BCL9L PHGDH SSH2 STX4 ZFP36L2 GADD45B LMO7 MARF1 MTHFD2 HIF1AN ENC1 GEMIN5 ESR2 ARMC8 PPARGC1A SPTBN1 RCC2 RCAN1 ZNF48 SEL1L3 USP22 TWIST1 SIX1 TBX3 RAB9A NSD3 GADD45A CUL7 FAXDC2 SOX4
Column: 13073_2022_1036_MOESM10_ESM.xlsx-Fat_LAUR-Gene

Genes (1032): ARID1A NUDCD2 SF1 PLXNB3 RAPGEF2 PGRMC1 ACAP1 ASAP1 PSMC6 RAVER1 ZNF629 BPTF ADNP ADAM17 TRAPPC6A NDUFA6 SLC7A1 ARF5 FCN1 PSMB1 QDPR SFT2D1 RPS6KA2 GTPBP6 GON4L ATP6V0E1 CD2BP2 TJP1 MTR HINT2 CTNND1 PSMB5 LOXL4 SNRNP25 NFE2L1 RBL2 RPL8 NDUFAF8 MYD88 BBX MBD3 PCDH7 TUT4 GADD45A B2M ELN STAT2 TANC1 NR1H3 NDUFA8 NUP153 VCL SSR4 XRN1 MED18 MLLT6 ZNF609 VPS13B TMEM59 POFUT2 EBP NF1 KDM1B WASHC4 CETN2 PTBP1 CANX ABHD17A WNK1 RASAL2 PATL1 PIP4K2B INIP MSX1 DNAJA1 ITPA FYCO1 UBE2S TGFBRAP1 ATG14 SNAP23 DGCR8 HLA-A PPID AKAP9 NCBP2 RELN MAST3 CD99 MRPL23 FLYWCH2 MRPL27 SMG1 RPS20 SMARCA2 ARNT MRTFB FAM53C TPP1 RNF168 DYNLL1 PNKD CGNL1 NUBP2 FHIP2B PTPRG AMER1 ATRN RPL13 SETD7 CAMSAP1 LAMTOR4 PPIF LUZP1 CEP350 UBXN11 TAF13 ARPC1A FLVCR1 RNF38 TRAF6 DSP FIS1 PTPN11 SH2B3 COPS9 MYH10 CCDC85B CCDC93 STX10 ASAP2 TNKS2 PAPSS2 AUTS2 EPB41 CREB3L2 NOP53 MCU STT3A VILL LAMB1 MPST TUT7 PDGFRB CTDSP2 SLC33A2 KLHDC3 MAN2A1 HIVEP1 ASH1L DYNC1H1 TSPAN3 NUDT14 ATP1A2 F11R APRT OAZ1 PACS1 RGCC CAMKK2 MED11 CHD8 DGCR6 AKR1C3 MYCBP2 KMT2C PIP5K1C LDHB NDUFAB1 SEPTIN11 MTMR3 SF3B1 THBS1 ACVR1B AFDN PSMC1 PRRC2B RPL13A STRN SELENOS BAZ2A RPL18 NIN CITED4 SMARCC2 SNRNP200 CASP7 NDUFB10 PCDHGC3 HP1BP3 B3GAT3 BIN1 LGALS1 PSMA5 GPATCH8 SLC12A6 MRPL55 DIP2B OXLD1 MCRIP2 ATXN2L OSBPL10 PSMD4 HSD17B10 JAK1 RAB9A ERCC6 MALSU1 ANKRD44 FTO PDHB ACP1 KIRREL1 NOG FCHSD2 TULP3 CELF2 PITPNB COL4A6 COA3 ACADVL TLN1 TSPYL1 ANKRD13A MGMT COPA SIN3A PDXK PLEKHM3 PPA1 ARID1B ANAPC13 YPEL1 FAM168B GBF1 TLN2 CPLANE1 MRC2 EP400 EPB41L2 CRTC3 UQCRFS1 IPO7 RHOBTB1 XRN2 POP5 TBC1D8 CDC14B AGPAT2 MET DLC1 UBXN7 FAXDC2 IFT172 REEP5 CYCS KDM5D SYNPO2 UGP2 ACAA2 EIF2B3 GPX1 CCDC12 SIPA1L1 SLIT3 FBXO8 USF2 PPP1R12B BAG1 ALDOA DAG1 DYNC1LI2 ARL4D PRR13 PGM1 CSNK1G1 BTG1 IREB2 CFL1 SRC PHLPP1 NUP188 PTPRM ELP5 TBC1D2B FAM222B RPA3 GIGYF2 TMBIM4 VPS9D1 HDLBP ARFRP1 ADI1 THBS2 KDM3B JMJD1C NQO2 RPS3 ARHGEF12 RNF25 DACT1 RIMOC1 LSM4 KAZN BCL6 DGCR6L TGFBR2 RWDD1 AKR1C1 TMEM147 MMAB COPS5 PDPR WWC2 MYOF HYOU1 NSDHL PRDX4 PSMA7 BACE1 RERE RNF41 GUK1 MYH7 PCF11 KDM2A DDRGK1 PDLIM4 RRP1 MAP1LC3A TXNL4A TIMM13 DDB1 COL5A1 SYNE2 RABL6 FAT1 LRRK2 PRADC1 ATP5MC2 FAM234A PRRC2C SPRED2 ATP5MC3 S100A4 CRIM1 MYO9A GET1 POM121 SUGP2 RNF4 G3BP2 TEPSIN LAMA2 KRT79 KMT2A CTSD SYNC IL16 NCOR1 MVD GSK3B CYB5A NEU1 ZFYVE9 FTL HSD17B12 PTCH1 ADAR FSAF1 CREBRF TRIO ATRX LIMCH1 MYL6 CAPG NDUFB11 ZFTRAF1 AP2S1 AP1G1 TEAD3 LCMT1 PHF3 SCD CYB5R1 RBFOX2 GM2A EP300 ATP6V0D1 USP34 ATP5F1D REV1 ZNF362 REV3L CKB PHF2 VDR SON CHD2 CUTA CASC3 SLC16A2 CBLB FAHD1 TAF6 SMCR8 PLEKHG2 LENG8 SMDT1 POP4 CDC42EP3 CDC34 TPR TRAPPC10 GLG1 SDF2 NCOA1 DYNLRB1 YPEL5 DMD HECTD1 MAPK6 ARCN1 ATAD3A MICAL2 APBB2 TRMT61A SUB1 VPS4A BPNT1 CDH13 NME3 SLX9 CABLES2 NONO TRIM69 ELOB RPS27A BLVRA RRAS THRB MRPL11 AURKAIP1 ECH1 ATXN1L NUAK1 MBD6 C1orf122 ATP5PB MECP2 NFAT5 KPNA6 RAC3 CNP UTRN CFAP68 CBL GOLGA2 RHOA ITGA4 MRPL41 EXOC7 GALNT5 RUVBL2 RER1 DDX39B COA6 ARL6IP1 MRPS34 FABP4 RPRD2 POLR1E MUC16 NUP98 ADISSP MRPL54 TMEM160 FERMT1 GSTZ1 TTBK2 LAMC1 TAF1 CLMP CILK1 POLR1A ENAH VPS28 AREL1 CHCHD1 GIT2 TNRC6C HMOX2 BAZ1B CKAP5 USP8 HIRA UROS DAPK3 FBXW2 BRPF1 MYH9 ECI1 COX17 DCUN1D5 COX4I1 SZT2 GNS RPS14 PCMT1 ERMP1 NKTR RNF7 SPCS2 NDUFB9 CAPRIN1 DCTN6 MYO18A DUSP23 TRMT112 GABRE SDF4 UBL5 RPLP1 TBC1D10A TRIM56 RILP AFF4 HMCES SCAF11 SLC41A1 PPP4C SVIL MYO10 KMT2D PEAK1 EIF2AK2 SHC1 MSN COL11A1 EIF3I MACO1 TRIAP1 EIF3K NDUFS8 CDC42BPB MZT2A FLNB TNS2 JCAD NOP16 DRAP1 TSPO CLNS1A TRIM44 FABP7 SMG6 TSSC4 EIF4EBP1 ZNF217 SMARCC1 MGLL ITGB1 ZDHHC20 VAMP2 TMEM120A LNPEP NDUFS3 TACC1 TXLNA SPEN EXOSC10 CORO1B EZH1 SP1 YKT6 SLC25A5 APOE ZC3H14 MAP4K4 DOCK1 USP22 RABAC1 VIM RPS19BP1 ILF3 ATXN7 MRPL58 COX6B1 AKAP13 HAX1 UBXN1 VGLL4 CDK5 MGAT5 CNOT1 PEDS1 CERS2 NUPR1 FAAP20 HES6 BOD1L1 SIRT7 ZKSCAN8 TWF2 PIN1 CLTB FDXR SSH2 ANTXR1 TMED1 HMGCL RRP9 MRPS16 ZSWIM8 CHD9 MDH2 VCAN SNX19 RCC2 ANKRD40 TCF12 ARLN EMC10 PSMB4 AAMP ZNF407 ANKFY1 ZDHHC5 TLR1 SLFN5 ZDHHC7 AKR7A2 XPO7 ZNF275 COMT CKS1B NUMA1 SSH1 KDM5C PLXNB2 AHCYL1 PGM5 ARHGAP1 TMEM14C ARHGAP21 AKR1C2 SLC2A1 CLPP MYSM1 THOC6 CNTNAP1 NR3C2 HRAS DCAF5 AMOTL2 AFF1 FAM162A MTPN ATP5F1C RNASEH2C KIDINS220 SRRM1 STX17 PSMB6 DYNLT1 CALCOCO1 TNPO3 LARP1 HSPB1 MLF2 UBE4B EIF4H ALDH1L2 TCEA2 KLF13 SSNA1 CITED1 EGFR SNED1 ABL1 KDM5B NFATC3 TGOLN2 MRPS6 EIF4G3 LRIG1 DNPH1 SETD5 LMAN2 MYLK SRRM2 ARPC1B RNMT BBLN VPS39 NFKBIL1 TMEM208 COL4A1 CDKN2A HLA-C DDX42 OPHN1 BLVRB MCM3AP NCSTN PHC1 MRM3 CREBBP PHF12 GRIA1 COL3A1 LPP PPA2 SETD2 PRPF8 ZC3H7B GALK1 MED12 MARF1 RNF181 WDR82 NUDT6 AKIRIN2 PSMB7 COMMD5 TPGS1 KCTD7 CD81 ELOC CHCHD2 KDM4A PPP2CA OAT PLBD2 MAN2A2 FBXL20 NDUFAF1 SPR OCRL USP13 NCOA3 GPX4 PHPT1 NCKAP1 PSAP NAXE HBP1 PPP1R7 ANTXR2 MACF1 TMEM131 PRRC2A RRBP1 PRDX5 KHNYN ADGRL2 ZNRD2 TRAF2 RIDA PCBP2 ARHGEF11 PPFIBP1 TBC1D7 RALGAPA1 RPS9 DCXR UNC5B FAF2 UBN1 XPO4 DLG5 MXRA7 TMUB1 SASH1 ANAPC11 CSNK1A1 TNFAIP1 PTGR1 NSD3 GTF2B MRPS23 USP49 ANGPTL4 NRP2 NEDD9 MYBBP1A ECHS1 ZYX COBLL1 DUSP7 DPY30 COPRS ZBTB4 PIP4K2C OGFR MRPL14 ARHGEF17 DPP8 MDH1 FZD1 SLC38A7 FRMD4A GADD45GIP1 HEATR6 SERTAD4 BLTP3A SOD1 CCNK KAT6A NID1 SUPT20H ASXL1 AGAP3 AIDA OTUB1 CD63 SESN3 THOC2 SURF1 LAMTOR1 DNASE2 ANKRD17 NDUFV1 USP32 TAOK1 FLT1 DOP1A COL4A2 EPAS1 TNKS CDON CDC42BPA SRSF2 TNS1 BTAF1 EMC3 PKD2 TJAP1 ATG16L1 MRPL51 UBAP2L PRXL2A ARID4A TSFM MLLT1 TBC1D20 FBXO21 SHPRH YIF1A EIF2AK4 QPRT CHD6 DCP1A ANKH WASF2 C1orf198 NSMCE1 GTF2I POLK CCDC124 TASOR2 TIMM10 TEAD1 SLC23A2 CACYBP WIZ TRIR OGT NDUFB7 ELOA CNN2 MRNIP DDX6 SAT1 COL17A1 TNFRSF10B UBR5 NFX1 SF3B5 RAB5B HEATR1 ZNF770 PMVK IRF2BP1 SNRPB SPTBN1 PRDX6 ASXL2 SCCPDH FBN1 LRG1 USP9Y TMEM14B URB1 ZNF335 DMXL1 HERC1 SDHB CHMP2A BEX3 AIFM2 UBE4A CD14 ZNHIT1 CIDEC DDX17 ARHGEF7 VPS8 ME1 GABARAPL2 RPS4Y1 FNBP4 VHL SAMD4B LMTK2 PEF1 NUDT4 INKA2 S100A16 MGRN1 RNF169 MAP3K3 DDAH2 STK24 ATF7IP PFN1 WDR6 IRS1 PLXND1 POMP TACO1 NOMO2 PSMB8 GLRX5 RBM33 CHLSN MDN1 CLSTN1 UBR4 DEPP1 COL14A1 SRPRA DYRK1A SEC31A ERP29 MAP4 DECR1 AKR1B1 ANKRD11 UROD GADD45B FBH1 HLA-B IGF2R TNC AP3M1 RPLP0 NR2C2 P4HB ISOC2 PPARA FKBP8 DVL3 GTF3C6 SIRPA SERPINB6 MRFAP1 PEX26 ATP6V1D CKMT1B RABGAP1 HSPA1A TBC1D5 TOB2 ADCY6 TALDO1 KRT6B RPS6 VPS13A PXN DMAC1 ZNF318 WASHC2C AFAP1 BCAP31 GPR107 MICOS13 ACSF2 ADAMTS12 TRMT10C TBX3 MEF2A MED13L SETD1B ROCK1 SKP1 FKBP2 RPL5 DCTN1 DNAJB2 KANK2 ATP2A2 DDX3X ERC1 SMC4 ANXA5 CYSTM1 NIPBL NOTCH2 RALGAPB TRUB2 GOLGB1 KPNB1 CISD3 MOB2 PPP1R3B HMBOX1 SIL1 TEX2 SIK2 TBC1D14 PHKA2 LRIG3 DNAJC11 UQCRH PHLDB1 MED1 DSTYK DCLK2 ARHGAP17 DIDO1 TMEM161A
Column: 13073_2022_1036_MOESM10_ESM.xlsx-Fat_LEPT-Gene

Genes (267): PHLDB2 LUZP1 MCM2 FLT1 ADNP TXNIP USP32 ASNS ITGA1 ZBTB43 KMT2C LONRF3 VCL FDXR ADAMTS1 LSM14A BLVRA PIAS1 MTX3 PLPP3 ZNF775 CHD2 SLC38A2 SLFN5 MED13 RABAC1 ZBTB10 NCOA1 HRAS UGCG TLE5 TBX15 HLA-C KIRREL1 TCEA2 PIP5K1A ERN1 LMO7 RALGAPA1 UNC5B ZNF143 ALDH1L2 RASAL2 SYNPO2 NFAT5 UBAP1 COL8A2 EBP FKBP8 PPP4C GFER COL14A1 TARS1 PPFIBP2 IPO7 SF3B1 ARHGAP23 NR3C1 VAT1 CHD7 PTGS2 NUDT14 INO80E NRP2 MXD4 NCOR1 SIK1 GUK1 TAF11 USF2 BAZ1B AVL9 KLF6 CDR2 APBB2 DUSP2 PRRC2C PPP1R15A FOSL2 POLK MAT2A NEO1 RORA MAP1LC3A VPS9D1 KIF5B MYH10 HLA-B FABP7 ADAMTS12 F11R TGIF1 MXD1 ARHGEF2 AKR1B1 TSC22D2 MYL6B E2F3 PATL1 CEBPG MDM2 ECI1 NECAB3 BABAM1 DMD CCDC93 SIRT7 MEF2A TRIM33 LNPEP RAB9A OLFM2 CUEDC2 SPEN PPARA PCDH7 DDIT3 KLF4 CCL11 IFRD1 TRIB3 DCP1A BOD1L1 NUP98 SLC7A1 PRKCD SLC38A1 AMER1 MAFB NOL3 CAMSAP2 ITGB1 AFG3L2 CD81 TP53I11 SURF1 FLRT3 TNIK HLA-A REV3L ARID4B HECTD1 DDX21 MTHFD2 ATXN7 SPRY1 FOS RPRD2 NR1D2 HAPSTR1 KRAS NOP53 FRMD6 NEB NRXN3 CORO1B REEP2 GEMIN6 GADD45A MBP QPCT SPRY2 CLMP MIDEAS PEG10 DYRK1A CHD9 ACVR1B GFOD1 PSAP ASAP1 QPRT DUSP16 NFIL3 PGRMC1 TNFAIP3 GAMT JMJD1C CKB COL12A1 ARHGAP31 CISD3 AMIGO2 IRF2BP1 CTSD PLD3 COL4A2 FNIP1 UBXN7 CKS2 PSMB8 DDX6 ERCC6 BAD HSPA2 GDF15 OSGIN1 COL4A1 SLC2A3 PLEKHM3 NIPBL CHD1 PSMB5 JUN PDE4DIP VEGFA OXSR1 MAPK3 KLF11 CDC42EP3 ENAH DNAJB5 MAPK6 ISOC2 CEP350 OAZ1 DYNC1LI2 H1-4 NEDD9 E2F7 NUDT22 ALDOA MYC SETD2 SPTY2D1 SSNA1 DUSP10 SMG1 JPH2 MAFF SLC20A1 EPB41L1 AEN SEPTIN11 ZFP36 WAC CBL RNASEH2C TNFRSF10B LRP6 MYCBP2 FAM234A LIMCH1 DUSP8 KIDINS220 IQCN TP53BP2 SLC19A2 GTF3A RYBP USP24 USP36 AFAP1 VPS4A SLX9 LRWD1 ATF4 XPOT REST CAPRIN1 PTPN2 BHLHE41 SESN2 MICAL2 TUT7 HSPA6 ITGA4
Column: 13073_2022_1036_MOESM10_ESM.xlsx-Fat_METF-Gene

Genes (775): USP22 FYB1 GBF1 SELENOS ZNHIT1 ENC1 ITPRIP USP49 NCOA1 MCM3AP RBM14 SPEN FAM110B VIM CKB DYNC1H1 CCDC85B DDRGK1 ICAM1 SLX9 SAMD9 NR2C2 ARHGAP32 VPS13D SMARCC2 TWIST1 KLF16 CDKN2A TMEM184C MYO9A AZGP1 KIAA0232 SRRM2 CLTB ARCN1 MYO18A EXOC7 SHANK3 DNAJC11 CFL1 MKNK2 PLBD2 GAPVD1 WNK1 HEATR5B FAM167A SPTBN1 TSSC4 ANGPTL4 CALCOCO1 ATG2B PPP1R3B ZNF579 CTSD EED RCC2 NAXE FKBP8 IRF2BPL GJA1 SMARCC1 MFN2 MLLT1 PSMB5 DOK1 FAM168B LXN ACAA2 THOC6 NRP2 NCKAP1 SNAI2 DCTN6 CD63 ZNF585B CHMP2A PARP4 CLEC11A PRRC2B PSMB6 SLC41A1 NID2 GTF2E1 MYCBP2 AVP USP35 ANKFY1 LMTK2 ADI1 AURKAIP1 ASH1L MZT2A PDZD2 ANKRD44 LIMK1 LURAP1L USP34 PPP1R12B NELFB TCF12 KLF11 CPEB4 SLC2A3 KLF13 ADISSP RABAC1 THRB ZNF770 DDX42 GDF15 PLAT ZBTB16 ARID5B ARID1A ACVR2A CITED2 S1PR1 TTYH3 DRAP1 ID2 VPS8 GTF2I DYNLL1 DNAJB2 DUSP23 UBXN1 MRPL41 TBC1D8 VCL MYL6 CCDC93 AKIRIN2 CAMKK1 NOMO2 KIRREL1 BCAR3 CYBA DDI2 RNF152 UBE2O TFAP4 KANK2 BBC3 RAB5B AKAP9 RRP1B RMND5A PPARGC1B RALGAPA1 DAAM2 NFKBID RNMT GPATCH8 GADD45GIP1 PLK3 SP1 DCAF5 TENM3 RUNX1T1 UTRN ADCY6 FOXC1 PFKFB3 PITPNB MN1 GRAMD1B GAS1 GSTZ1 CISD3 ZNF629 SYNC VPS4A XYLT1 TSR3 TBCB CDC42EP4 FKBP2 TENT5B HOXC6 AHCYL1 EPAS1 CXXC5 HERPUD1 H3-3B MTPN GTF2B KANSL1 YKT6 DMXL1 COX4I1 ERF RPS9 TNS1 AKAP12 DCP1A RPL13 PNRC1 TIMM13 EP400 RBL2 KLF3 ARHGEF11 PIAS4 NAV1 PDLIM4 CTDSP1 WSB2 NDUFB7 IPMK MECP2 MNT TGFBRAP1 PRRC2A TRAF6 ERC1 MRGBP HBP1 CCDC124 UBR5 RASD1 PTMS NONO TNKS2 UBP1 HIF1A SSR4 GPX3 HSPB1 COA3 ZNF608 LNPEP PHKA2 TRIM35 SPRY4 EIF3K PTPRH ACTN4 ID3 NUP188 PTBP1 MIEF1 CERK PCK1 VDR TMBIM4 LSM4 ARHGAP17 HAS2 SHC1 HLX MADD TRIM8 AMOTL2 TAOK1 ABCA1 UBE4A KRT79 UBXN7 NBEAL1 CYTH2 FOXO1 RARA TNPO3 CCDC86 EIF4EBP1 SH3PXD2A MID1IP1 GRAMD2B MBD3 BTAF1 CDV3 KRT16 SCAF11 SCD REV1 MICAL3 AREL1 NAB2 NRIP1 SMOX ITPA RALY SLC7A1 MARK2 ZFAND5 PRDX5 AGFG1 RALGDS ZFYVE27 TRARG1 KMT2C ELL ATXN1L PTGIS DTX3L CNOT1 PXN TBC1D2B CBARP FGF7 SHPRH GUK1 ZBTB21 RERE ZMIZ1 MTMR3 CERS2 PRDX6 DDX6 SERPINB9 MACF1 EPB41 JAK1 LPIN3 CLMP USP8 SBSN KLF6 CDKN2B NOP53 SETD2 CENPB GSK3B MRPS6 LUZP1 PHF2 TSPYL1 KCTD11 NDUFB9 SMAD6 MED9 ASXL2 SIRT7 ERRFI1 IBTK COMMD5 MAFK TRIM44 MUC16 SNRNP200 CELF2 RALGAPB NDUFB10 ADRB2 DNPH1 RABL6 RXRA SQLE AKAP1 HOXA9 CHLSN SYNJ2 ARID3A FERMT1 PPP1R14B TWIST2 RBM15 TMEM14B GPX1 ANP32A EXOSC10 H1-10 RARG GTF3C6 UROS DDIT4 TOB2 HIC1 FRMD8 NDST1 NDUFB11 GNS STK35 TALDO1 PITPNA CBX4 LAMB3 ATP13A3 CBL COL12A1 AFDN BORCS6 CPLANE1 SMCR8 BMF CD99 CYP2S1 TBX2 NUP58 ARHGAP21 RNF4 PSMB4 RPRD2 BCL6 CSF1 KIDINS220 MICOS13 KDM2A CHD7 CUX1 DYNC1LI2 AFF4 ITSN1 KLHDC3 SVIL NCSTN BMAL1 XRN2 SON KCTD20 ARID1B NCOA2 BEX3 CHST3 PATL1 PLAU IRF1 CDKN1B G3BP2 FRMD4A VSIR STRN EFNB1 COPA NFAT5 ZNF436 HECTD1 LGALS1 ASAP1 TIPARP COL4A1 TLNRD1 KANSL3 KIF1C RPL8 GNAI1 MRTFB FHL1 ATRN ZC3H14 TENT5A PIKFYVE KLF5 BAZ1B TANC1 VHL USP31 VEGFB TXN2 GLRX DOCK1 RGS2 ZFTRAF1 PGM5 ADAM17 NFE2L2 DCXR ARF5 DPP8 NR2F2 SLC12A6 ADAR MYBBP1A MSC HSPG2 TNFRSF1A PRUNE2 WDR81 DAG1 TMEM161A SEC31A MRPL14 XRN1 LOXL4 WDR82 SGK1 MYLK RGS4 FOXP1 SYNE2 SNRPB HK2 CEBPB PLXNA2 SOX9 RTL8C PYGB OXT SMC4 RAB3GAP2 FZD7 TBC1D5 UBE2S IL1B MAT2A RNGTT CCL2 BOD1L1 HP1BP3 ORM2 CRKL EP300 QSOX2 PPP1R10 USP13 TMUB1 IGF2R TIMP3 SMAD3 PLAGL2 ANKRD40 NSMCE1 SSNA1 MRPS23 MYC SERTAD3 ZNF318 BCL2L1 TNFRSF10B KCTD21 NDUFS8 MYD88 UBAP1 IP6K3 SPG11 MED1 NUDCD2 IREB2 PARD3 NID1 GNPTAB IL6 ORM1 ZFYVE9 PPP4C KIAA0513 CDC42BPB PTGES NFATC3 ARHGAP31 PRPF8 ST3GAL1 N4BP1 ZNF460 RNF181 EPHA2 HRAS ATAD3A SSR3 NCOR1 TPR ZNF335 DYRK2 WTAP CCNT1 OTUD1 SLC38A7 JADE1 YPEL5 TGOLN2 CDC27 DNAJA1 RPS4Y1 LMNA RASAL2 HIRA ELOA AHR SYT12 ARRB1 APBB2 PTPN3 UBR4 PDE4D TGIF1 SLFN5 APRT FOXK1 RGMB XPO4 CHD9 FRAT2 MINDY2 TXNDC11 MRPL23 CORO1B MED11 PPP1R3C TXLNB INPP5B MRPS16 FAM53C CAPRIN1 KAT6A BACE1 EBP RELN SPRY2 ALDOA SSH2 ARHGAP23 NCOR2 B4GALT5 BHLHE41 MAN2A2 AP2S1 HERC1 ANAPC13 IRAK2 RHOB ID1 COLGALT1 ADNP IPO7 ZNF703 MRPL11 URB1 NUMA1 PRDX4 TRIO SDC4 BCL9 FCHSD2 USF2 ZSWIM8 DUSP16 THBD TMED1 NF1 BBX EGFR CUEDC2 ERP29 NOCT INHBB PHC2 JAG1 RPS6KA1 POLK BLVRA ZNF503 RPL5 MVD GPRC5B GCN1 CCNK SDF4 CD81 WASHC2C FTO DHX8 CHD6 MED13L DDX3X OAZ1 NSDHL ZNF217 TBKBP1 ANKRD11 NOD1 RPS3 RESF1 C2CD2 BPTF PDGFA SERPINB1 IRF2BP1 PPFIA1 ANKRD13D ELL2 MEF2A UROD SH2B3 SUGP2 ARL4D PALMD WDCP ZDHHC20 AQP3 PLA2G2A CTSL SMG6 KPNA6 DAPK3 CBX5 TASOR2 ZMYND8 MAP3K14 ATXN2L MRPS34 ANAPC11 HDAC4 MCU FZD8 POM121 FLNB H1-2 PPARA DLC1 FAAP20 RAP2B HMGB2 LIMA1 TNFRSF1B PLEKHA7 HLA-C ZNF740 CAMKK2 ECI1 ARHGEF17 MIDEAS PPTC7 TPGS1 MRFAP1 TXNL4A MTCL2 RPRD1B VPS13A TXNIP ADAMTS1 SMG1 TWF2 ZCCHC14 DUSP6 RPS20 FOXP4 ARPC1B SOCS5 PTPRM MGLL AMMECR1L NOTCH1 ISOC2 TRAF2 BMP4 NACC2 GATA6 PHLDB1 TINAGL1 DDB1 KLHL25 PPARG SIK2 BTG1 FAT1 SSH1 TLE3 OTUD3 FIS1 GFOD1 NDUFAF8 TNKS SIK1 VAMP1 GSE1 ENPP2 ANO6 PTGER4 BCL3 ATXN2 PDGFC RRAS CEBPD PPIC ATP2A2 ACACA AFF1 FFAR3 RRN3 GAB2 POLR2B FYCO1 VEGFA CCNG2 THOC2
Column: 13073_2022_1036_MOESM10_ESM.xlsx-Fat_RETA-Gene

Paper: PMC8925074 (part 2 of 11)
